Paper: PMC12628881
Gene lists read by software from the paper's tables and supplementary files (Rummagene). Names were converted to human gene symbols, whatever the organism studied; row order is not kept.

Column: 40246_2025_851_MOESM2_ESM.xlsx-Table_S1-Table_S1_A_list_of_834_ferroptosis-related_genes_FRGs_obtained_from_the_FerrDb_online_database
Genes (679): AADAC, ABCC1, ABCC5, ABHD12, ACACA, ACADSB, ACO1, ACOT1, ACSF2, ACSL1, ACSL3, ACSL4, ACVR1B, ADAM23, ADAMTS13, ADIPOQ, ADIPOR1, ADORA1, ADORA2B, AEBP1, AEBP2, AGPAT3, AGPS, AHCY, AIFM2, AKR1C1, AKR1C2, AKR1C3, AKT1S1, ALDH3A2, ALG3, ALKBH5, ALOX12, ALOX12B, ALOX15, ALOX15B, ALOX5, ALOXE3, AMN, ANGPTL4, ANO1, ANO6, AOC1, APELA, APOC1, APOE, APP, AQP11, AQP3, AQP4, AQP5, AQP8, AR, ARF6, ARG2, ARMC5, ARPC1A, ASAH2, ASAP2, ATF2, ATF3, ATF4, ATF6, ATG13, ATG16L1, ATG3, ATG4D, ATG5, ATG7, ATM, ATP5MC3, AURKA, AXL, BACH1, BAP1, BAX, BCAT1, BCAT2, BECN1, BEX1, BID, BMAL1, BMP4, BNC1, BRCA1, BRD2, BRD3, BRD4, BRD7, BRDT, BRPF1, BSG, C19orf12, C8orf76, CA9, CAMKK2, CAPRIN2, CARM1, CARS1, CASP3, CAV1, CAVIN1, CBS, CCDC6, CCT3, CD38, CD44, CD74, CD82, CDC25A, CDC27, CDCA3, CDH1, CDKN1A, CDKN2A, CDO1, CEMIP, CERK, CFL1, CGAS, CHAC1, CHMP1A, CHMP5, CHMP6, CHP1, CIRBP, CISD1, CISD2, CISD3, CLOCK, CLTRN, CNR1, COMMD10, COPZ1, COQ10A, COQ10B, COX4I2, COX7A1, CP, CPEB1, CPLX2, CREB1, CREB3, CREB5, CRYAB, CS, CST1, CTNNB1, CTSB, CUL9, CX3CL1, CYB5R1, CYBB, CYGB, CYP4F8, DAZAP1, DCAF7, DDIT4, DDR2, DECR1, DELE1, DHODH, DKK1, DLD, DNAJB6, DPEP1, DPP4, DUOX1, DUOX2, ECH1, EGFR, EGLN2, EGR1, EHMT2, EIF2AK2, EIF4E, ELAVL1, ELK1, ELOVL5, EMC2, EMP1, ENO1, ENO3, ENPP2, EPAS1, EPHA2, ERN1, ESR1, ETHE1, ETV4, EZH2, FABP4, FADS1, FADS2, FAF1, FANCD2, FAR1, FBLN1, FBXO31, FBXW7, FDFT1, FGF21, FGFR4, FH, FLT3, FNDC3B, FNDC5, FOXO3, FOXO4, FSCN1, FTH1, FTHL17, FTL, FTMT, FTO, FUNDC1, FUNDC2, FURIN, FXN, FXR1, FZD7, G3BP1, G6PD, GABARAPL1, GABARAPL2, GALNT14, GCH1, GCLC, GDF15, GGT1, GJA1, GLRX5, GLS, GLS2, GMFB, GOT1, GPAT4, GPX4, GPX7, GRIA3, GRN, GRSF1, GSK3B, GSTM1, GSTZ1, H3C1, H3C10, H3C11, H3C12, H3C13, H3C14, H3C15, H3C2, H3C3, H3C4, H3C6, H3C7, H3C8, HCAR1, HDDC3, HDLBP, HELLS, HERPUD1, HIF1A, HILPDA, HLF, HMGB1, HMGCL, HMGCR, HMOX1, HNRNPD, HNRNPL, HPCAL1, HPX, HRAS, HRH1, HSBP1, HSF1, HSP90AA1, HSPA5, HSPA8, HSPB1, HUWE1, ICA1, IDH1, IDH2, IDO1, IFNA1, IFNA10, IFNA13, IFNA14, IFNA16, IFNA17, IFNA2, IFNA21, IFNA4, IFNA5, IFNA6, IFNA7, IFNA8, IFNG, IGF2BP3, IL1B, IL23A, IL6, IL9, INTS2, IREB2, IRF3, IRF7, ISCA2, ISCU, ITGB3, JUN, JUND, JUP, KAT5, KAT6B, KDM1A, KDM3B, KDM4A, KDM5A, KDM5C, KDM6B, KEAP1, KIF20A, KLF15, KLF2, KLHDC3, KMT2B, KMT2D, KRAS, KRT18, LAMP2, LAMTOR5, LCE2C, LCN2, LGMN, LIFR, LIG3, LIN28A, LONP1, LOX, LPCAT3, LPIN1, LRP8, LRRK2, LTBP2, LTF, LYRM1, MAP1LC3A, MAP3K11, MAP3K14, MAPK1, MAPK14, MAPK3, MAPK8, MAPK9, MAPKAP1, MARCHF5, MARCHF6, MAZ, MCF2L, MCU, MDM2, MDM4, ME1, MEF2C, MEN1, METTL14, METTL16, METTL3, MFN1, MFN2, MGST1, MIB1, MIB2, MICU1, MIOX, MITD1, MITF, MLLT1, MLST8, MMD, MPC1, MPO, MS4A15, MT1G, MTCH1, MTDH, MTF1, MTHFR, MTOR, MTTP, MUC1, MXRA8, MYB, MYC, MYCN, NAT10, NCOA3, NCOA4, NDRG1, NEDD4, NEDD4L, NF2, NFE2L1, NFE2L2, NFS1, NKAP, NLRP3, NOD1, NOS2, NOTCH3, NOX1, NOX3, NOX4, NOX5, NPC1, NQO1, NR1D1, NR1D2, NR1H4, NR2F2, NR4A1, NR5A2, NRAS, NSUN5, NT5DC2, NTN1, NTRK2, NUAK2, NUP62, NUPR1, OMA1, OSBPL9, OTUB1, P2RX7, P4HB, PADI4, PANX1, PANX2, PAQR3, PARK7, PARP1, PARP10, PARP11, PARP12, PARP14, PARP15, PARP16, PARP2, PARP3, PARP4, PARP6, PARP8, PARP9, PCBP1, PCBP2, PCDH7, PCDHB14, PCSK9, PDGFRA, PDIA2, PDK4, PDSS2, PEBP1, PEDS1, PER1, PER2, PEX10, PEX12, PEX14, PEX2, PEX3, PEX6, PGD, PGRMC1, PHF21A, PHGDH, PHKG2, PIEZO1, PIK3CA, PIM1, PIR, PKM, PLA2G6, PLIN2, PLTP, PML, PNO1, POM121L12, POR, POU2F2, PPARA, PPARD, PPARG, PPP1R13L, PRDX1, PRDX2, PRDX4, PRDX6, PRKAA1, PRKAA2, PRKCA, PRKCB, PRKCG, PROK2, PROM2, PRR5, PSEN1, PSEN2, PSTK, PTEN, PTGS2, PTPMT1, PTPN18, PTPN6, PYCR1, QSOX1, RAPGEF3, RARRES2, RB1, RB1CC1, RBM24, RBMS1, RELA, REST, RICTOR, RIPK3, RND1, RNF113A, RPL8, RPTOR, RRM1, RRM2, RXRG, S100A8, SAT1, SATB1, SCARA5, SCD, SCP2, SDHA, SDHB, SDHC, SDHD, SEC24B, SELENOI, SELENOP, SENP1, SESN2, SHARPIN, SIAH2, SIRT1, SIRT2, SIRT3, SIRT6, SIRT7, SLC11A2, SLC16A1, SLC1A5, SLC25A11, SLC25A28, SLC25A37, SLC38A1, SLC39A14, SLC39A7, SLC3A2, SLC40A1, SLC47A1, SLC6A14, SLC7A11, SMAD7, SMG1, SMG9, SMPD1, SNAI2, SNCA, SND1, SNX4, SNX5, SOCS1, SOCS2, SOX15, SOX2, SP1, SPATA2, SPDYA, SPHK1, SQLE, SQOR, SQSTM1, SRC, SREBF1, SREBF2, SRSF1, SRSF9, SSBP1, STAT3, STAT6, STC1, STEAP3, STING1, STK11, SUFU, SUV39H1, TAFAZZIN, TBK1, TBX1, TCF4, TERT, TF, TFAM, TFAP2A, TFAP2C, TFR2, TFRC, TGFB1, TGFB2, TGFBR1, TIGAR, TIMM9, TIMP1, TIPE2, TLR4, TMBIM4, TMEM164, TMEM43, TMSB4X, TMSB4Y, TNF, TNFAIP1, TNFAIP3, TOR2A, TP53, TP63, TRIB2, TRIM21, TRIM26, TRIM46, TRIM59, TRIM7, TRPM2, TRPM7, TRPV1, TSC1, TSLIG3A, TTPA, TUG1, TULP1, TXN, TXNRD1, TYRO3, UBIAD1, UFL1, UHRF1, ULK1, ULK2, USF2, USP11, USP14, USP22, USP35, USP7, VAMP2, VCP, VDAC2, VDR, WIPI1, WIPI2, WWTR1, YAP1, YTHDC2, YY1AP1, YY2, ZEB1, ZFP36, ZSCAN25

Column: 40246_2025_851_MOESM2_ESM.xlsx-Table_S2-Table_S2_Differentially_expressed_ferroptosis-related_genes_DE-FRGs_identified_using_the_thresholds_of_log_fold_change_FC_1_and_p-value_0_05
Genes (650): AADAC, ABCC1, ABCC5, ABHD12, ACACA, ACADSB, ACO1, ACOT1, ACSF2, ACSL1, ACSL3, ACSL4, ACVR1B, ADAM23, ADAMTS13, ADIPOQ, ADIPOR1, ADORA1, ADORA2B, AEBP1, AEBP2, AGPAT3, AGPS, AHCY, AIFM2, AKR1C1, AKR1C2, AKR1C3, AKT1S1, ALDH3A2, ALG3, ALKBH5, ALOX12, ALOX12B, ALOX15, ALOX15B, ALOX5, ALOXE3, AMN, ANGPTL4, ANO1, ANO6, AOC1, APELA, APOC1, APOE, APP, AQP11, AQP3, AQP4, AQP5, AQP8, AR, ARF6, ARG2, ARMC5, ARPC1A, ASAH2, ASAP2, ATF2, ATF3, ATF4, ATF6, ATG13, ATG16L1, ATG3, ATG4D, ATG5, ATG7, ATM, AURKA, AXL, BACH1, BAP1, BAX, BCAT1, BCAT2, BECN1, BEX1, BID, BMAL1, BMP4, BNC1, BRCA1, BRD2, BRD3, BRD4, BRD7, BRDT, BRPF1, BSG, C19orf12, C8orf76, CA9, CAMKK2, CAPRIN2, CARM1, CASP3, CAV1, CBS, CCDC6, CCT3, CD38, CD44, CD74, CD82, CDC25A, CDC27, CDCA3, CDH1, CDKN1A, CDKN2A, CDO1, CEMIP, CERK, CFL1, CHAC1, CHMP1A, CHMP5, CHMP6, CHP1, CIRBP, CISD1, CISD2, CISD3, CLOCK, CNR1, COMMD10, COPZ1, COQ10A, COQ10B, COX4I2, COX7A1, CP, CPEB1, CPLX2, CREB1, CREB3, CREB5, CRYAB, CS, CST1, CTNNB1, CTSB, CUL9, CX3CL1, CYB5R1, CYBB, CYGB, CYP4F8, DAZAP1, DCAF7, DDIT4, DDR2, DECR1, DHODH, DKK1, DLD, DNAJB6, DPEP1, DPP4, DUOX1, DUOX2, ECH1, EGFR, EGLN2, EGR1, EHMT2, EIF2AK2, EIF4E, ELAVL1, ELK1, ELOVL5, EMC2, EMP1, ENO1, ENO3, ENPP2, EPAS1, EPHA2, ERN1, ESR1, ETHE1, ETV4, EZH2, FABP4, FADS1, FADS2, FAF1, FANCD2, FAR1, FBLN1, FBXO31, FBXW7, FDFT1, FGF21, FGFR4, FH, FLT3, FNDC3B, FNDC5, FOXO3, FOXO4, FSCN1, FTH1, FTHL17, FTL, FTMT, FTO, FUNDC1, FUNDC2, FURIN, FXN, FXR1, FZD7, G3BP1, G6PD, GABARAPL1, GABARAPL2, GALNT14, GCH1, GCLC, GDF15, GGT1, GJA1, GLRX5, GLS, GLS2, GMFB, GOT1, GPX4, GPX7, GRIA3, GRN, GRSF1, GSK3B, GSTM1, GSTZ1, HCAR1, HDDC3, HDLBP, HELLS, HERPUD1, HIF1A, HILPDA, HLF, HMGB1, HMGCL, HMGCR, HMOX1, HNRNPD, HNRNPL, HPCAL1, HPX, HRAS, HRH1, HSBP1, HSF1, HSP90AA1, HSPA5, HSPA8, HSPB1, HUWE1, ICA1, IDH1, IDH2, IDO1, IFNA1, IFNA10, IFNA13, IFNA14, IFNA16, IFNA17, IFNA2, IFNA21, IFNA4, IFNA5, IFNA6, IFNA7, IFNA8, IFNG, IGF2BP3, IL1B, IL23A, IL6, IL9, INTS2, IREB2, IRF3, IRF7, ISCA2, ISCU, ITGB3, JUN, JUND, JUP, KAT5, KAT6B, KDM1A, KDM3B, KDM4A, KDM5A, KDM5C, KDM6B, KEAP1, KIF20A, KLF15, KLF2, KLHDC3, KMT2B, KMT2D, KRAS, KRT18, LAMP2, LAMTOR5, LCE2C, LCN2, LGMN, LIFR, LIG3, LIN28A, LONP1, LOX, LPCAT3, LPIN1, LRP8, LRRK2, LTBP2, LTF, LYRM1, MAP1LC3A, MAP3K11, MAP3K14, MAPK1, MAPK14, MAPK3, MAPK8, MAPK9, MAPKAP1, MAZ, MCF2L, MCU, MDM2, MDM4, ME1, MEF2C, MEN1, METTL14, METTL16, METTL3, MFN1, MFN2, MGST1, MIB1, MIB2, MICU1, MIOX, MITD1, MITF, MLLT1, MLST8, MMD, MPC1, MPO, MS4A15, MT1G, MTCH1, MTDH, MTF1, MTHFR, MTOR, MTTP, MUC1, MXRA8, MYB, MYC, MYCN, NAT10, NCOA3, NCOA4, NDRG1, NEDD4, NEDD4L, NF2, NFE2L1, NFE2L2, NFS1, NKAP, NLRP3, NOD1, NOS2, NOTCH3, NOX1, NOX3, NOX4, NOX5, NPC1, NQO1, NR1D1, NR1D2, NR1H4, NR2F2, NR4A1, NR5A2, NRAS, NSUN5, NT5DC2, NTN1, NTRK2, NUAK2, NUP62, NUPR1, OMA1, OSBPL9, OTUB1, P2RX7, P4HB, PADI4, PANX1, PANX2, PAQR3, PARK7, PARP1, PARP10, PARP11, PARP12, PARP14, PARP15, PARP16, PARP2, PARP3, PARP4, PARP6, PARP8, PARP9, PCBP1, PCBP2, PCDH7, PCDHB14, PCSK9, PDGFRA, PDIA2, PDK4, PDSS2, PEBP1, PER1, PER2, PEX10, PEX12, PEX14, PEX2, PEX3, PEX6, PGD, PGRMC1, PHF21A, PHGDH, PHKG2, PIEZO1, PIK3CA, PIM1, PIR, PKM, PLA2G6, PLIN2, PLTP, PML, PNO1, POM121L12, POR, POU2F2, PPARA, PPARD, PPARG, PPP1R13L, PRDX1, PRDX2, PRDX4, PRDX6, PRKAA1, PRKAA2, PRKCA, PRKCB, PRKCG, PROK2, PROM2, PRR5, PSEN1, PSEN2, PSTK, PTEN, PTGS2, PTPMT1, PTPN18, PTPN6, PYCR1, QSOX1, RAPGEF3, RARRES2, RB1, RB1CC1, RBM24, RBMS1, RELA, REST, RICTOR, RIPK3, RND1, RNF113A, RPL8, RPTOR, RRM1, RRM2, RXRG, S100A8, SAT1, SATB1, SCARA5, SCD, SCP2, SDHA, SDHB, SDHC, SDHD, SEC24B, SELENOI, SENP1, SESN2, SHARPIN, SIAH2, SIRT1, SIRT2, SIRT3, SIRT6, SIRT7, SLC11A2, SLC16A1, SLC1A5, SLC25A11, SLC25A28, SLC25A37, SLC38A1, SLC39A14, SLC39A7, SLC3A2, SLC40A1, SLC47A1, SLC6A14, SLC7A11, SMAD7, SMG9, SMPD1, SNAI2, SNCA, SND1, SNX4, SNX5, SOCS1, SOCS2, SOX15, SOX2, SP1, SPATA2, SPDYA, SPHK1, SQLE, SQSTM1, SRC, SREBF1, SREBF2, SRSF1, SRSF9, SSBP1, STAT3, STAT6, STC1, STEAP3, STK11, SUFU, SUV39H1, TBK1, TBX1, TCF4, TERT, TF, TFAM, TFAP2A, TFAP2C, TFR2, TFRC, TGFB1, TGFB2, TGFBR1, TIMM9, TIMP1, TIPE2, TLR4, TMBIM4, TMEM164, TMEM43, TMSB4X, TMSB4Y, TNF, TNFAIP1, TNFAIP3, TOR2A, TP53, TP63, TRIB2, TRIM21, TRIM26, TRIM46, TRIM59, TRIM7, TRPM2, TRPM7, TRPV1, TSC1, TSLIG3A, TTPA, TUG1, TULP1, TXN, TXNRD1, TYRO3, UBIAD1, UFL1, UHRF1, ULK1, ULK2, USF2, USP11, USP14, USP22, USP35, USP7, VAMP2, VCP, VDAC2, VDR, WIPI1, WIPI2, WWTR1, YAP1, YTHDC2, YY1AP1, YY2, ZEB1, ZFP36, ZSCAN25

Column: 40246_2025_851_MOESM2_ESM.xlsx-Table_S3-Unnamed_1
Genes (37): AEBP1, AHCY, AKR1C3, ATF4, CAPRIN2, CARM1, CCT3, CPLX2, EPHA2, FANCD2, GSK3B, HSPA8, ICA1, IFNG, IRF3, KLF2, KRAS, KRT18, LCE2C, MAP3K14, MDM4, METTL3, MITF, PARP11, PARP2, PDK4, PIM1, RBMS1, S100A8, SMPD1, SREBF2, STAT6, TF, TRIM21, TXN, WWTR1, ZFP36

Column: 40246_2025_851_MOESM2_ESM.xlsx-Table_S4-Table_S4_Biomarkers_selected_using_SVM-RFE_algorithm
Genes (489): AADAC, ABCC1, ABCC5, ACACA, ACADSB, ACO1, ACSF2, ACSL1, ACSL4, ADAM23, ADAMTS13, ADIPOR1, ADORA1, ADORA2B, AEBP1, AGPS, AHCY, AKR1C1, AKR1C2, AKR1C3, ALDH3A2, ALG3, ALKBH5, ALOX12, ALOX15B, ALOX5, AMN, ANGPTL4, ANO1, AOC1, APOC1, APOE, APP, AQP3, AQP5, AQP8, ARF6, ARG2, ARPC1A, ASAH2, ASAP2, ATF2, ATF3, ATF4, ATF6, ATG13, ATG16L1, ATG3, ATG5, ATG7, ATM, AXL, BACH1, BCAT2, BECN1, BID, BMAL1, BRCA1, BRD2, BRD3, BRD4, BRDT, BSG, C8orf76, CA9, CAMKK2, CAPRIN2, CARM1, CASP3, CAV1, CBS, CCT3, CD38, CD44, CD74, CD82, CDC25A, CDCA3, CDH1, CDKN1A, CDKN2A, CDO1, CEMIP, CERK, CFL1, CHAC1, CHMP1A, CHMP5, CHMP6, CIRBP, CLOCK, CNR1, COMMD10, COPZ1, COQ10B, COX7A1, CP, CPEB1, CPLX2, CREB1, CREB5, CRYAB, CS, CTNNB1, CTSB, CUL9, CX3CL1, CYB5R1, CYBB, CYGB, DAZAP1, DCAF7, DDIT4, DDR2, DHODH, DKK1, DLD, DNAJB6, DPEP1, DPP4, DUOX1, DUOX2, ECH1, EGFR, EGLN2, EGR1, EIF2AK2, EIF4E, ELAVL1, ELK1, ELOVL5, EMP1, ENO1, ENO3, ENPP2, EPAS1, EPHA2, ERN1, ETHE1, ETV4, EZH2, FABP4, FADS1, FADS2, FAF1, FANCD2, FBLN1, FBXO31, FDFT1, FGF21, FGFR4, FH, FLT3, FNDC3B, FNDC5, FOXO3, FOXO4, FSCN1, FTH1, FTL, FTO, FUNDC2, FURIN, FZD7, G6PD, GABARAPL2, GALNT14, GCH1, GCLC, GDF15, GGT1, GJA1, GLRX5, GLS, GLS2, GMFB, GOT1, GPX4, GRIA3, GRN, GRSF1, GSK3B, GSTM1, GSTZ1, HDDC3, HDLBP, HELLS, HERPUD1, HIF1A, HILPDA, HMGB1, HMGCR, HNRNPD, HNRNPL, HPX, HRAS, HRH1, HSBP1, HSF1, HSP90AA1, HSPA5, HSPA8, HSPB1, HUWE1, ICA1, IDH1, IDH2, IFNA1, IFNA10, IFNA13, IFNA16, IFNA2, IFNA21, IFNA4, IFNA5, IFNA7, IFNA8, IFNG, IGF2BP3, IL1B, IL23A, IL6, IL9, IREB2, IRF3, IRF7, ISCU, ITGB3, JUN, JUND, JUP, KAT6B, KDM1A, KDM3B, KDM4A, KDM5A, KDM6B, KIF20A, KLF15, KLF2, KLHDC3, KMT2B, KMT2D, KRAS, KRT18, LAMP2, LAMTOR5, LCE2C, LCN2, LGMN, LIFR, LIG3, LIN28A, LONP1, LOX, LPIN1, LTBP2, LTF, MAP3K14, MAPK1, MAPK3, MAPK8, MAPK9, MAPKAP1, MAZ, MDM2, MDM4, ME1, MEF2C, MEN1, METTL3, MFN2, MIB1, MIB2, MICU1, MITF, MLLT1, MLST8, MMD, MPO, MT1G, MTCH1, MTDH, MTHFR, MTOR, MTTP, MXRA8, MYB, MYC, NCOA3, NCOA4, NDRG1, NEDD4, NEDD4L, NF2, NFE2L1, NFE2L2, NFS1, NOD1, NOS2, NOTCH3, NOX1, NOX3, NOX4, NOX5, NPC1, NQO1, NR1D1, NR1D2, NR1H4, NR2F2, NR4A1, NR5A2, NRAS, NSUN5, NT5DC2, NTN1, NUAK2, NUPR1, OMA1, OSBPL9, OTUB1, P2RX7, P4HB, PADI4, PANX1, PANX2, PAQR3, PARK7, PARP1, PARP11, PARP12, PARP15, PARP2, PARP3, PARP6, PARP8, PARP9, PCBP1, PCBP2, PCDH7, PCDHB14, PDGFRA, PDIA2, PDK4, PEBP1, PER1, PER2, PEX10, PEX12, PEX3, PEX6, PGD, PGRMC1, PHGDH, PHKG2, PIEZO1, PIM1, PIR, PKM, PLA2G6, PLIN2, PLTP, PML, PNO1, POR, POU2F2, PPARA, PPARD, PPARG, PRDX2, PRDX4, PRDX6, PRKAA1, PRKAA2, PRKCA, PRKCB, PRKCG, PSEN1, PSEN2, PTPMT1, PTPN18, PTPN6, PYCR1, QSOX1, RAPGEF3, RB1CC1, RBMS1, RELA, REST, RICTOR, RND1, RNF113A, RPL8, RRM1, RRM2, RXRG, S100A8, SAT1, SATB1, SCD, SCP2, SDHA, SDHB, SDHD, SEC24B, SHARPIN, SIRT1, SIRT2, SIRT3, SIRT6, SIRT7, SLC1A5, SLC25A28, SLC25A37, SLC38A1, SLC39A14, SLC39A7, SLC3A2, SLC7A11, SMAD7, SMPD1, SNAI2, SNCA, SND1, SNX4, SOCS1, SOCS2, SOX15, SOX2, SP1, SPATA2, SQLE, SQSTM1, SRC, SREBF1, SREBF2, SRSF9, STAT3, STAT6, STC1, STEAP3, STK11, SUV39H1, TCF4, TF, TFAM, TFAP2A, TFAP2C, TFR2, TFRC, TGFB1, TGFB2, TIMP1, TLR4, TMBIM4, TMSB4X, TMSB4Y, TNF, TNFAIP1, TNFAIP3, TP63, TRIB2, TRIM21, TRIM26, TRPM2, TRPV1, TSC1, TTPA, TUG1, TULP1, TXN, TXNRD1, TYRO3, UBIAD1, ULK2, USF2, USP11, USP22, USP7, VAMP2, VCP, VDAC2, WIPI1, WWTR1, YAP1, YTHDC2, YY1AP1, ZFP36
